Source: Rummagene, which extracts columns of genes from supplementary tables. Genes are given as human symbols even where the study used another organism, and not in the table's order.

Genes (14): CXCL8 IL10 IL13 IL15 IL17A IL1A IL2 IL3 IL4 IL5 IL6 IL7 IL9 TXLNA
Column: biol-2022-0100.nxml--Isolate; biol-2022-0100.nxml--Isolates
Caption: lactobacilli indicated sensitivity to all the tested antibiotics except vancomycin, ciprofloxacin, lincomycin, and streptomycin (**Table 3**)  Antibiotic resistance pattern of lactobacilliFY1FY2FY3FY4FY5FY6FY7FY8FY9IL1IL2IL3IL4IL5IL6IL7IL8IL9IL10IL12IL13IL14IL15IL17

Paper: PMC9386614
